Paper: PMC12697342 (part 4 of 9)
Source: Rummagene, which extracts columns of genes from supplementary tables. Genes are given as human symbols even where the study used another organism, and not in the table's order.

Column: jem_20250471_tables3.xlsx-ileal_M-ILF_1_TRC-Gene
Genes (1903): A2M, A4GALT, AAK1, AASDHPPT, ABCA8, ABCB8, ABCC4, ABHD12, ABI3BP, ABLIM1, ABLIM3, ABRACL, ACADM, ACKR3, ACO1, ACOT13, ACOT9, ACOX1, ACP1, ACP2, ACP5, ACSL3, ACTN1, ACTN4, ACTR2, ACTR3, ACVRL1, ADAM10, ADAM28, ADAMDEC1, ADAMTS5, ADAR, ADCY5, ADGRL3, ADH1B, ADH5, ADIRF, ADM, ADPGK, ADRA2A, ADRM1, ADSS2, AEBP1, AFDN, AFF3, AGPAT1, AGPAT2, AGTRAP, AHCYL1, AHNAK2, AKAP11, AKAP12, AKIP1, AKR1B1, ALAS1, ALDH1A1, ALDH1A3, ALDH2, ALDOA, ALG12, ALG5, ALS2CL, AMOTL1, ANG, ANGEL2, ANGPT1, ANGPTL1, ANGPTL7, ANK2, ANK3, ANKRD29, ANKRD9, ANTKMT, ANTXR1, ANTXR2, ANXA1, ANXA2, ANXA4, ANXA6, AOPEP, AP1S2, AP2M1, AP2S1, AP3M2, APBB2, APCDD1, APLP2, APOC1, APOE, AR, ARF1, ARFGEF1, ARHGAP1, ARHGAP15, ARHGAP18, ARHGAP28, ARHGAP29, ARHGAP32, ARHGEF1, ARHGEF12, ARHGEF9, ARID1A, ARID2, ARID5B, ARL1, ARL16, ARL3, ARL4A, ARL6IP5, ARPC1B, ARPC2, ARPC3, ARPC4, ARPC5, ARPC5L, ARRDC2, ARSA, ASAP1, ASAP2, ASB13, ASCC3, ASL, ASPH, ASPN, ATAD2B, ATE1, ATG10, ATG101, ATOH8, ATOX1, ATP13A3, ATP1B3, ATP2A2, ATP2B4, ATP5F1B, ATP5F1D, ATP5F1E, ATP5IF1, ATP5MC1, ATP5MF, ATP5MG, ATP5PD, ATP5PO, ATP6AP1, ATP6AP2, ATP6V0D1, ATRAID, AURKAIP1, B2M, B3GALNT1, B3GALT6, B3GAT3, BABAM1, BACE2, BAD, BAG1, BAG6, BAMBI, BASP1, BAX, BAZ1A, BBLN, BBX, BCAM, BCAP29, BCAT2, BDKRB2, BECN1, BGN, BHLHE22, BICC1, BIRC2, BIRC3, BLOC1S1, BMAL2, BMP1, BMP2, BMP4, BMP5, BMP7, BMPR2, BNC2, BNIP3, BNIP3L, BOK, BOLA3, BPHL, BROX, BSG, BST2, BTBD2, BTBD7, BUD23, C11orf58, C11orf96, C12orf75, C14orf132, C17orf75, C19orf53, C1D, C1QBP, C1QL1, C1QTNF1, C1QTNF3, C1R, C1orf122, C1orf54, C1orf56, C2, C3, C5orf15, C6orf47, C7, C9orf78, CACNA2D1, CADM1, CADM3, CALCOCO2, CALD1, CALHM6, CALM2, CALR, CALU, CAMTA1, CANX, CAP1, CAPG, CAPN2, CAPNS1, CAPZB, CARD16, CARD19, CARHSP1, CARS1, CASP1, CASP4, CAV1, CAV2, CAVIN3, CBR1, CCDC107, CCDC137, CCDC186, CCDC25, CCDC47, CCDC68, CCDC71L, CCDC80, CCDC86, CCL19, CCL2, CCL21, CCND1, CCND3, CCNDBP1, CCNL2, CCNQ, CCPG1, CCSER2, CCT5, CD14, CD151, CD164, CD200, CD24, CD248, CD302, CD44, CD47, CD55, CD63, CD74, CD82, CD9, CD99, CDC123, CDC26, CDC42, CDC42EP1, CDC42EP3, CDC50A, CDH11, CDK14, CDK2AP2, CDK6, CDKN2A, CDKN2C, CENPW, CEP104, CERK, CETN2, CFAP20, CFD, CFH, CFHR1, CFI, CFL1, CFLAR, CH25H, CHCHD10, CHCHD5, CHCHD7, CHD1, CHD9, CHERP, CHIC2, CHID1, CHL1, CHMP2A, CHMP3, CHMP4A, CHN1, CHODL, CHP1, CHPT1, CHRDL1, CHRDL2, CHST12, CHST3, CHST9, CHURC1, CIBAR1, CIMAP1B, CIRBP, CISD1, CITED2, CKAP2, CLCN3, CLCN7, CLEC3B, CLIC1, CLIC6, CLMP, CLN5, CLN8, CLPTM1, CLTA, CLTC, CLU, CMC2, CMIP, CMTM6, CNIH1, CNN2, CNP, CNPY2, CNRIP1, CNTN4, COL12A1, COL13A1, COL14A1, COL15A1, COL16A1, COL18A1, COL1A2, COL3A1, COL4A1, COL4A2, COL5A2, COL6A1, COL6A2, COL6A3, COLEC12, COMMD1, COMMD3, COMMD9, COMT, COPE, COPS5, COPS6, COPS9, COPZ1, CORO1B, COTL1, COX11, COX4I1, COX5A, COX6C, COX7B, COX8A, COXFA4, CPE, CPED1, CPLANE1, CPNE8, CPSF6, CR1L, CREB5, CREBL2, CREG1, CRELD2, CRIM1, CRIP1, CRIP2, CRISPLD2, CRTAP, CRYAB, CSF2RB, CSGALNACT2, CSNK1A1, CSNK2B, CSRNP3, CSRP1, CST3, CSTB, CTDSPL, CTHRC1, CTNNA1, CTSA, CTSB, CTSC, CTSD, CTSK, CTSL, CTSS, CTSZ, CTTN, CUTA, CXCL1, CXCL12, CXCL13, CXCL14, CXCL6, CYB561A3, CYB5B, CYB5R3, CYBA, CYBRD1, CYC1, CYCS, CYGB, CYP27A1, CYREN, CYTH1, DAAM1, DACH1, DAD1, DALRD3, DAP, DAPK1, DBI, DCBLD1, DCLK1, DCPS, DCUN1D5, DDAH2, DDHD1, DDOST, DDRGK1, DDX1, DDX17, DDX21, DDX3X, DEF8, DENND2B, DENND4C, DEPP1, DES, DESI2, DGUOK, DHPS, DHRS3, DHRS4L2, DHRS7, DHX29, DHX36, DIAPH2, DIO2, DIP2A, DKK3, DLC1, DLD, DLG1, DLL1, DLST, DMKN, DNAJB1, DNAJB11, DNAJB4, DNAJC15, DNAJC21, DNAJC3, DNPH1, DNTTIP1, DPH6, DPM3, DPP7, DPP9, DPT, DPYSL2, DRAM1, DRAM2, DSP, DTNA, DUSP1, DUSP22, DUSP6, DXO, DYNC1I2, DYNC2I1, DYNLL1, DYNLRB1, DYNLT1, DYNLT3, DZIP1, EBF1, ECE1, ECHS1, ECI1, ECM1, EDEM2, EDF1, EDIL3, EDNRB, EEA1, EEF1B2, EEF1D, EFEMP1, EFEMP2, EFHD2, EFNB1, EFR3A, EGLN2, EGLN3, EHD2, EI24, EID2, EIF1B, EIF2S2, EIF2S3, EIF3E, EIF3J, EIF4A1, EIF4A2, EIF4E2, EIF4G2, EIF5A, EIF5B, ELK3, ELN, ELOB, ELOVL1, ELP6, EMC4, EMC6, EMC7, EMC8, EMID1, EMILIN1, ENG, ENO1, EPAS1, EPB41L2, EPHB6, EPHX1, EPSTI1, ERAP2, ERCC6L2, ERGIC1, ERLEC1, ERP29, ERP44, ESD, ETHE1, ETS1, ETS2, ETV7, EVA1A, EVA1C, EVI5, EZR, F10, F2R, F3, F8A1, FABP4, FABP5, FADD, FAHD1, FAIM2, FAM107B, FAM13A, FAM13C, FAM174C, FAM184A, FAM204A, FAM20C, FAM216B, FAM229B, FAM234A, FAM32A, FAM3C, FAM50A, FARP1, FAT1, FAU, FBLIM1, FBLN1, FBLN5, FBXO11, FBXO2, FBXO21, FBXO22, FBXO32, FBXO6, FBXO9, FBXW5, FCGR2A, FCGRT, FDCSP, FDPS, FDX1, FERMT2, FEZ2, FGF13, FGF2, FGF7, FGFR2, FGFR4, FGL2, FHL1, FHL2, FIBIN, FIBP, FJX1, FKBP10, FKBP2, FKBP3, FKBP9, FLNB, FLOT1, FLYWCH2, FMNL2, FMO3, FNBP1, FNIP1, FOSL2, FOXF1, FOXF2, FOXN3, FOXP1, FSAF1, FSTL1, FTH1, FUNDC1, FXYD1, FXYD5, FXYD6, FYTTD1, FZD1, FZD5, G0S2, GAA, GADD45A, GADD45G, GALM, GALNS, GALNT1, GALNT16, GAPDH, GARRE1, GAS6, GBP4, GCC2, GCLC, GCSH, GDE1, GEM, GET3, GFRA1, GINM1, GJA1, GLI1, GLI3, GLIPR2, GLRX, GLRX5, GLS, GLUL, GLYR1, GMCL1, GNA11, GNA14, GNAI1, GNAO1, GNAQ, GNB2, GNG2, GNG5, GNPDA1, GNPTAB, GON4L, GOPC, GOT1, GOT2, GPATCH2, GPATCH4, GPC1, GPC6, GPCPD1, GPN1, GPNMB, GPR108, GPR161, GPX1, GPX3, GPX4, GRB2, GREM1, GRIA4, GRK5, GRN, GSDMD, GSK3A, GSTM1, GSTM2, GSTM5, GSTO1, GTF2E2, GTF2H3, GTF2I, GTF3C5, GTF3C6, GUCY1A1, GUCY1B1, GUSB, GYPC, H1-0, H1-4, H2AJ, H2AZ2, H3-3A, H4C3, HACD3, HACD4, HACL2, HAGH, HAND2, HAS2, HAUS1, HAX1, HCCS, HDGF, HEATR6, HEBP2, HEMK2, HEPH, HES4, HEXA, HEXB, HIF3A, HIGD1A, HINT1, HIPK2, HLA-A, HLA-B, HLA-C, HLA-DMA, HLA-DPA1, HLA-DPB1, HLA-DQA1, HLA-DQB1, HLA-DRA, HLA-DRB1, HLA-E, HM13, HMCN1, HMCN2, HMGB1, HMGN3, HMGXB4, HNRNPA2B1, HNRNPAB, HNRNPF, HNRNPH3, HNRNPK, HNRNPUL2, HOMER3, HOPX, HOXA10, HOXA3, HOXB7, HOXC6, HPCAL1, HRAS, HS2ST1, HSBP1, HSD11B2, HSP90AA1, HSP90B1, HSPA8, HSPB6, HSPB8, HSPBP1, HTRA2, IAH1, ICAM1, ICAM2, ICMT, ID1, ID3, ID4, IDH1, IDH3G, IDO1, IER3IP1, IFI27, IFI27L2, IFI35, IFITM3, IFNAR1, IFNGR2, IFT22, IGF2R, IGFBP4, IGFBP5, IGFBP6, IGFBP7, IKBIP, IL10RB, IL11RA, IL1R1, IL27RA, IL33, IL34, IL3RA, IL4I1, IL4R, IL6ST, IL7, IMPDH2, INHBA, INO80, INPP5K, IQCE, IQCK, IQGAP2, IRAG1, IRAK3, IRF3, IRF8, ISCU, ISG15, ISOC2, ITGA1, ITGA2, ITGA5, ITGA8, ITGAV, ITGB1, ITGB5, ITGB8, ITIH5, ITM2A, ITM2B, ITM2C, ITPA, ITPR1, ITPR2, ITPRID2, ITPRIPL2, JAG1, JAK1, JAM2, JDP2, JMJD8, KALRN, KATNA1, KCND3, KCNJ8, KCNT2, KCTD12, KCTD9, KDELR3, KDM5B, KDM6A, KEAP1, KIAA1217, KIAA2013, KIF22, KIF5B, KIFAP3, KIRREL1, KITLG, KLF10, KLF6, KLHL13, KLHL23, KMT2B, KMT5A, KNOP1, KRABD5, KRAS, KRT18, KRT8, KTN1, LACTB, LAMA2, LAMA3, LAMA5, LAMB1, LAMP1, LAMTOR1, LAMTOR2, LAP3, LARP6, LDB2, LDLR, LDLRAD4, LEPROT, LGALS1, LGALS3, LGALS3BP, LGALS9, LGMN, LHFPL6, LHPP, LIMCH1, LIMD2, LIMS1, LIN7A, LITAF, LMAN1, LMAN2, LMCD1, LNPEP, LONRF2, LOX, LOXL2, LPAR1, LPIN2, LRIF1, LRMDA, LRP3, LRPAP1, LRRC17, LRRC28, LRRC57, LRRFIP2, LRRK1, LRRN2, LRRN3, LRRN4CL, LSM1, LSM7, LSP1, LTAP1, LTBP2, LTBR, LURAP1L, LXN, LY6E, MACROH2A1, MACROH2A2, MAEA, MAF, MAFB, MALT1, MAML2, MANF, MAP1B, MAP1LC3B, MAP4K3, MAPK10, MAPRE1, MARCKS, MARCKSL1, MASP1, MAVS, MBOAT2, MBP, MCC, MCL1, MCMBP, MCRIP1, MDFI, MDFIC, MDM2, MECP2, MED29, MEIS1, MEIS2, MEIS3, MESD, MFAP4, MFSD1, MFSD12, MGAT4B, MGLL, MGP, MGST2, MIA3, MICAL2, MICOS10, MICOS13, MID1, MIEN1, MINDY3, MLEC, MLLT1, MLYCD, MMD, MMP2, MMP23B, MNDA, MOB3B, MORF4L1, MOSMO, MOXD1, MPDU1, MPG, MPST, MR1, MRAS, MRGPRF, MRM2, MRM3, MSANTD3, MSC, MSL3, MSMO1, MT1M, MT1X, MT2A, MTA3, MTCH1, MTCH2, MTF2, MTFMT, MTHFD2, MTLN, MTX1, MUC12, MUSK, MVP, MXD4, MXI1, MXRA5, MXRA8, MYDGF, MYG1, MYH9, MYL12A, MYL12B, MYL6, MYL6B, MYO10, MYO16, MYO1C, MYO1E, MYO6, NAA10, NAA20, NAAA, NAGPA, NANS, NAPRT, NARS1, NASP, NBAS, NBL1, NBN, NCALD, NCK1, NDFIP1, NDRG2, NDUFA13, NDUFA5, NDUFA6, NDUFA7, NDUFA9, NDUFAB1, NDUFAF3, NDUFB1, NDUFB10, NDUFB11, NDUFB2, NDUFB3, NDUFB7, NDUFB8, NDUFC2, NDUFS7, NDUFS8, NECAP2, NECTIN2, NEK6, NEK7, NEO1, NES, NET1, NF2, NFE2L1, NFE2L2, NFE2L3, NFIA, NFIB, NFKBIE, NFYB, NHERF2, NHLRC2, NICOL1, NID1, NIF3L1, NINJ1, NKAP, NKX2-3, NLGN2, NLRP1, NOP10, NOP53, NOSIP, NOTCH3, NPB, NPC2, NPM1, NPNT, NR1H4, NR2C2, NR2F2, NRCAM, NRP1, NRP2, NRXN2, NSMCE1, NSMCE2, NT5C, NT5C3A, NT5C3B, NT5DC1, NT5DC2, NTAN1, NTF3, NTM, NTPCR, NUB1, NUBP1, NUCB1, NUDT16, NUDT22, NUDT4, NUDT5, NUDT7, NUP42, NXPE3, OAF, OAS1, OAT, ODF2L, OGN, OLFM1, OLFML3, OPA3, OPTN, ORAI1, ORAI2, ORAI3, ORMDL2, OS9, OSBPL1A, OSBPL5, OSBPL8, OSGIN2, OSR2, OST4, OSTC, OSTF1, OSTM1, OTULINL, P2RX1, P4HB, PABPC1, PABPC5, PAG1, PAMR1, PAPPA, PARM1, PARP14, PARVA, PAXX, PBDC1, PCDH11X, PCDH18, PCDHGC3, PCNA, PCYT2, PDAP1, PDCD10, PDCD6IP, PDE1A, PDE4DIP, PDE5A, PDGFC, PDGFD, PDGFRB, PDHB, PDIA3, PDIA4, PDIA6, PDK2, PDK4, PDLIM1, PDLIM2, PDLIM4, PDPN, PDZRN3, PEAK1, PEBP1, PFDN1, PFN1, PGAM1, PGM1, PGP, PGRMC1, PHACTR2, PHB1, PHC2, PHF11, PHF20L1, PHGDH, PHLDA1, PHLDA3, PHTF1, PHYH, PI4K2A, PIAS1, PIGK, PIGT, PIGX, PIK3IP1, PIK3R1, PINK1, PITHD1, PITPNA, PKDCC, PKIA, PKIG, PKM, PKP2, PLAAT4, PLAC9, PLAGL1, PLAT, PLAU, PLBD1, PLCE1, PLD1, PLEC, PLEKHF1, PLEKHG1, PLEKHO1, PLGRKT, PLPP1, PLXDC1, PLXDC2, PLXNB2, PNKP, PNRC1, PODXL2, POGLUT1, POLE4, POLR1H, POLR2H, POLR2I, POLR2L, POLR3K, POMP, PON2, POP7, POPDC2, POR, PPA1, PPA2, PPCS, PPFIBP1, PPIA, PPIB, PPIC, PPM1A, PPM1G, PPP1CA, PPP1CB, PPP1R14A, PPP1R14B, PPP1R15B, PPP1R2, PPP1R7, PPP2R5A, PPT1, PPTC7, PRDM1, PRDX1, PRDX2, PRDX4, PRDX5, PRELP, PREX2, PRICKLE2, PRKAR2A, PRKAR2B, PRMT1, PRNP, PROCR, PROS1, PRPF38B, PRPF40A, PRR16, PRRX2, PRSS23, PRXL2A, PSD3, PSEN2, PSIP1, PSMA1, PSMA2, PSMA4, PSMA5, PSMA7, PSMB1, PSMB3, PSMB5, PSMC4, PSMD1, PSMD11, PSMD14, PSMD2, PSMD4, PSMD7, PSMD8, PSME1, PSME2, PSMG1, PTCH1, PTDSS2, PTGDS, PTGER1, PTGER2, PTGER3, PTGES, PTGES2, PTGR1, PTH1R, PTHLH, PTMA, PTP4A2, PTPA, PTPN1, PTPRE, PTPRN2, PTS, PTTG1IP, PWWP2A, PXDN, PYCARD, PYCR2, PYGL, QPRT, QSOX1, R3HCC1, R3HDM2, RAB18, RAB30, RAB32, RAB34, RAB5IF, RABAC1, RABEP1, RAC1, RAD23A, RALA, RALB, RAMP1, RAMP2, RAMP3, RANBP1, RAPGEF5, RAPH1, RARRES1, RARRES2, RASGEF1A, RASL12, RBM22, RBM3, RBMS1, RBMS3, RBP1, RBPJ, RBPMS, RBX1, RCN1, RCN2, RCSD1, RDH10, RDX, RECQL, RELB, RER1, RERE, RETREG3, REXO2, RFLNB, RGL2, RGMA, RGS10, RGS2, RHBDD2, RHBDD3, RHOA, RHOBTB1, RHOBTB3, RHOC, RHOU, RIC3, RIC8A, RIPK2, RMDN2, RNASE4, RNF113A, RNF115, RNF13, RNF145, RNF146, RNF207, RNF213, RNF24, RNPEP, RO60, ROBO2, ROGDI, ROM1, RORA, RPA2, RPAP2, RPN2, RRAD, RRBP1, RRM2B, RRP36, RSPO2, RSPO3, RSPRY1, RSRC2, RSU1, RTF2, RTL8C, RTN2, RTN3, RUNX1, RWDD2B, RWDD4, RXRA, S100A11, S100A13, S100A4, S100A6, S1PR2, SACS, SAMD1, SAMD11, SAMHD1, SAV1, SBF2, SCAP, SCARF2, SCN7A, SCOC, SCUBE2, SDC3, SDC4, SDF2L1, SDF4, SDHB, SEC11A, SEC61A1, SEC62, SELENOF, SELENOM, SELENOO, SELENOS, SELENOT, SELENOW, SEMA4B, SEMA5A, SEPTIN1, SEPTIN11, SEPTIN4, SERF2, SERPINB1, SERPINB6, SERPINE2, SERPINF1, SERPINF2, SERPING1, SERTAD1, SESN1, SFRP2, SGCA, SGCB, SGSH, SH3BGRL2, SH3BGRL3, SH3BP4, SH3BP5, SH3YL1, SHC2, SHFL, SHISA3, SHKBP1, SIAH1, SKAP2, SKP1, SLAMF8, SLC12A7, SLC12A8, SLC22A3, SLC25A3, SLC25A48, SLC25A5, SLC25A6, SLC2A6, SLC31A1, SLC35A2, SLC35B1, SLC35D2, SLC35F6, SLC38A10, SLC38A2, SLC39A10, SLC39A13, SLC39A3, SLC39A6, SLC39A7, SLC40A1, SLC43A2, SLC52A2, SLC7A7, SLC9A9, SLFN12, SLFN5, SLIT2, SMAD3, SMAD7, SMAD9, SMAP1, SMC2, SMC4, SMC6, SMCO4, SMIM10L1, SMIM12, SMIM20, SMIM3, SMOC2, SMPDL3A, SMTN, SMUG1, SMYD4, SNAI2, SNCAIP, SNF8, SNRPB, SNRPD3, SNUPN, SNX6, SOBP, SOCS1, SOCS3, SOD2, SORCS1, SORCS2, SOX4, SOX6, SP1, SP5, SPARC, SPARCL1, SPART, SPATS2L, SPCS1, SPCS2, SPCS3, SPEN, SPHK1, SPINT1, SPNS2, SPON1, SPON2, SPPL2A, SPPL2B, SPRING1, SPRY1, SRA1, SREK1IP1, SRFBP1, SRGN, SRM, SRP14, SRP19, SRPK2, SRRM3, SRSF10, SRSF3, SRSF5, SSBP2, SSBP3, SSBP4, SSNA1, SSR3, SSR4, SSU72, STAP2, STAT2, STEAP1, STEAP2, STK17A, STK3, STMN1, STMN3, STMP1, STRAP, STX10, STX2, STX4, SUB1, SUDS3, SUGP2, SULF1, SULF2, SULT1C4, SUMF1, SUMF2, SUMO1, SUMO2, SUZ12, SV2B, SVEP1, SVIL, SYNCRIP, SYNE1, SYNGR1, SYNPO2, SYPL1, SYT1, TAC3, TACO1, TAF12, TAF1B, TAGLN2, TANK, TAOK3, TAP2, TAPBP, TAX1BP1, TBC1D12, TBC1D15, TBC1D2B, TBCC, TBX2, TBX3, TCEA3, TCF21, TCF3, TCF4, TCIM, TCN2, TEX264, TFPI, TGFB1, TGFB1I1, TGFB3, TGFBI, TGFBR3, TGM2, TGOLN2, THBD, THBS1, THBS2, THY1, TIMM22, TIMM23, TIMM29, TIMM8B, TIMP1, TIMP2, TIMP3, TIPARP, TIPE3, TJP1, TKT, TLCD1, TLN1, TLR4, TM2D1, TM4SF1, TMBIM4, TMBIM6, TMCO1, TMED1, TMED10, TMED7, TMED9, TMEM106C, TMEM119, TMEM123, TMEM126B, TMEM132A, TMEM134, TMEM147, TMEM14C, TMEM158, TMEM163, TMEM165, TMEM176A, TMEM176B, TMEM183A, TMEM200A, TMEM204, TMEM205, TMEM222, TMEM230, TMEM237, TMEM35B, TMEM37, TMEM38A, TMEM47, TMEM50A, TMEM54, TMEM59, TMEM98, TMOD1, TMOD3, TMSB10, TMSB4X, TMTC2, TMTC3, TMX1, TMX3, TNFAIP2, TNFAIP3, TNFRSF10B, TNFRSF14, TNFRSF1A, TNFRSF4, TNFSF10, TNFSF11, TNFSF13B, TNFSF14, TNIP2, TNS3, TOM1L2, TOMM20, TOMM40, TOP1, TOR3A, TP53I3, TP53INP1, TPD52L1, TPI1, TPM1, TPM2, TPP2, TPST1, TPT1, TRAF7, TRAPPC1, TRAPPC4, TRIM16, TRIM28, TRIM37, TRIO, TRIP12, TRMT1, TRNAU1AP, TRPA1, TRPM4, TSC22D1, TSC22D3, TSG101, TSKU, TSLIG1, TSLP, TSNAX, TSPAN11, TSPAN33, TSPAN4, TSPAN9, TSPYL4, TST, TSTD1, TTC3, TTL, TTLL7, TUBA1A, TUBA1B, TUBA1C, TUBB4B, TUBB6, TULP3, TULP4, TUSC3, TUT4, TUT7, TVP23A, TWF2, TWIST1, TWIST2, TXN, TXNDC12, TXNDC9, TXNL1, TYMP, UACA, UBB, UBC, UBD, UBE2F, UBE2Q2, UBE2S, UBL7, UBXN4, UCHL1, UFC1, UFL1, UFM1, UHMK1, ULK3, UNC5B, UNC5C, UNC93B1, UPF3A, UQCC5, UQCR11, UQCRC1, UQCRFS1, UQCRQ, USF2, USF3, USP10, USP12, USP31, USP46, USP53, USP9X, UTRN, UXS1, VAMP5, VAPA, VASN, VASP, VCAM1, VCAN, VDAC1, VDAC2, VEGFA, VEGFC, VIM, VIPR2, VKORC1, VPS13C, VPS16, VPS25, VPS28, VSIR, VSTM2L, VWA1, WARS1, WASHC3, WBP11, WDFY3, WDR46, WDR54, WDR73, WFDC1, WLS, WNT2B, WNT5A, WSB1, WTAP, XRN2, YARS1, YBX1, YIF1A, YIPF3, YIPF6, YPEL2, YWHAB, YWHAH, ZBTB20, ZDHHC12, ZDHHC20, ZDHHC3, ZEB1, ZEB2, ZFP36L2, ZHX2, ZMAT3, ZMYM5, ZNF326, ZNF385D, ZNF503, ZNF608, ZNF655, ZNF703, ZNHIT1

Column: jem_20250471_tables3.xlsx-ileal_M-ILF_2_TBRC-Gene
Genes (793): A2M, A4GALT, AAAS, ABCA3, ABCA6, ABCA8, ABCC3, ABHD14A, ABHD2, ABTB1, ACOT7, ACP5, ADAM28, ADAMDEC1, ADAMTSL1, ADAMTSL3, ADGRL3, ADH5, AEBP1, AFF4, AGAP1, AIP, AK9, AKAP12, AKR1C1, AKR1C2, ALDH1A1, ALDH1A3, ALDH2, ALDH3A2, ALDOC, ALPK2, ANAPC11, ANGPT1, ANGPTL1, ANKRD13D, ANKRD29, ANKRD35, ANKRD44, ANO8, ANXA1, ANXA2, ANXA4, ANXA5, AP1M1, AP1S2, AP2M1, APOBEC3C, APOC1, APOE, ARHGAP15, ARHGAP20, ARHGAP26, ARHGAP29, ARHGAP6, ARL16, ARL4A, ARL4C, ARL6IP5, ARLN, ATF3, ATF7, ATP2B4, ATP5F1E, ATP6V0E2, B2M, B4GAT1, BCAT2, BMP2, BMP2K, BMP3, BMP4, BMP5, BORCS7, BPNT2, BTG1, BTG2, BTG3, BZW2, C16orf89, C1QL1, C1QTNF1, C1QTNF3, C1S, C7, CACNA2D1, CADM4, CALHM6, CALM2, CALR, CAP2, CARD16, CARMIL1, CAVIN2, CCDC159, CCDC186, CCDC80, CCDC85B, CCL11, CCL19, CCL2, CCND3, CCNL1, CCNQ, CCSER2, CD14, CD24, CD320, CD55, CD82, CD9, CDC37L1, CDC42EP2, CDC42EP3, CDC42EP4, CDH1, CDH11, CDK5RAP2, CDKN2C, CEBPZ, CES1, CFD, CFH, CFLAR, CHPT1, CHRDL1, CHRNA3, CHST12, CISD1, CKAP2, CLCN3, CLGN, CLTA, CLU, CNOT10, CNOT7, CNTN4, COL15A1, COL3A1, COL4A1, COL4A4, COL5A1, COL7A1, COMT, COQ2, COQ8A, CORO1B, COTL1, COX6A1, CP, CPE, CPQ, CRIP2, CRISPLD2, CRYL1, CSF1, CSF2RB, CSRP1, CSRP2, CTHRC1, CTSC, CTSH, CUL5, CXCL1, CXCL12, CXCL13, CXCL14, CXCL2, CXCL3, CXCL6, CYB5A, CYGB, CYP1B1, CYP7B1, DAAM2, DACH1, DAP, DAPP1, DCN, DCP1A, DCTN2, DDRGK1, DDX23, DDX56, DEDD2, DHCR7, DHRS3, DHRS4L2, DKK3, DLC1, DLG2, DLG3, DMRTA1, DNAJB1, DNASE2, DPEP1, DPP7, DPT, DPYSL3, DSE, DSTN, DUSP26, ECM1, ECM2, EDF1, EDNRB, EEF1A1, EEF2K, EFEMP1, EGR1, EID1, EIF3D, EIF3F, ELK1, ELN, EMB, EMILIN1, ENAH, ENC1, ENO1, EPB41L2, EPB41L3, EPCIP, EPHA3, EPHB6, EPHX1, EPS8, ERP29, ESD, EVA1C, F2R, FAHD1, FAIM2, FAM107A, FAM174C, FAM184A, FAM20C, FAM217B, FAM3C, FAM50A, FAN1, FARP1, FAU, FBH1, FBLIM1, FBLN1, FBLN5, FBXL15, FBXL4, FBXO22, FBXO32, FBXO9, FBXW5, FDCSP, FDXR, FGD6, FGF7, FGFR1, FGFR4, FGGY, FIBIN, FKBP5, FLNA, FLRT2, FLT3LG, FN3KRP, FOS, FOSB, FXYD6, FZD7, G0S2, GADD45G, GALK1, GALNS, GAMT, GANC, GAPDH, GAS1, GASK1B, GBP1, GBP2, GEM, GET1, GFRA1, GGT5, GLIPR1, GMPS, GNG11, GNG5, GNPTAB, GPC6, GPNMB, GPR176, GPRC5B, GPX3, GREM1, GRIA4, GRK5, GSR, GSTK1, GSTP1, GTPBP6, GYPC, H2AJ, H3-3B, HABP4, HACL2, HAS2, HAUS1, HCFC1R1, HELQ, HEMK1, HERPUD1, HES1, HES4, HGH1, HIF1A, HINT1, HINT2, HLA-A, HLA-B, HLA-C, HLA-E, HLA-F, HLF, HMCN1, HMCN2, HMGCL, HMGN3, HMGN5, HNRNPA0, HOXB7, HOXC8, HOXD8, HPCAL1, HPGD, HSD17B14, HSP90AA1, HSPA1A, HSPA1B, HSPA5, HSPB2, HSPB8, HSPBP1, HTRA3, ID3, IDO1, IER2, IER3, IER5, IFI27L2, IFI6, IFITM1, IFITM2, IFITM3, IFNGR1, IFT20, IGF2, IGFBP3, IGFBP4, IGFBP5, IGFBP7, IGSF10, IL11RA, IL1R1, IL32, IL4R, INHBA, INO80D, IQCE, IQCK, IQGAP2, IRAG1, IRF1, ISLR, ISOC1, ISYNA1, ITCH, ITGA1, ITGA8, ITGB8, ITIH5, ITM2A, ITM2B, ITM2C, ITPR2, JADE1, JAK2, JAM2, JAZF1, JMJD1C, JUNB, JUND, KCNMA1, KCNT2, KCTD12, KDM3A, KEL, KIAA1217, KLF2, KMT2C, KRT18, KTN1, LACTB2, LAMA4, LAMB1, LAMC1, LAP3, LAPTM4B, LARP7, LBH, LDAF1, LDLRAD4, LETMD1, LHFPL6, LMO7, LNPEP, LONRF1, LOXL1, LOXL2, LRP1, LSP1, LTBP1, LTBP2, LUM, LXN, LY96, MAFF, MAOA, MAP3K7CL, MAPRE3, MASP1, MBNL2, MCRIP1, MDK, ME3, MED13L, METAP1, METTL26, MGAT1, MGLL, MGST3, MICOS10, MIF4GD, MIS18BP1, MITF, MLLT3, MMP19, MNDA, MPND, MSANTD3, MT1E, MT1M, MTA1, MTERF1, MTHFD2, MTHFS, MTSS1, MXRA5, MXRA7, MYC, MYH11, MYH9, MYL6, MYL9, MYO10, MYO1B, NACA, NAMPT, NAT14, NCS1, NDFIP1, NDRG2, NEGR1, NES, NF2, NFKBIZ, NISCH, NOB1, NOLC1, NOTCH3, NPB, NPC2, NPDC1, NPHP1, NPM1, NR1H4, NR2F1, NRBP2, NT5DC1, NT5DC2, NTM, NUDCD2, NUDT14, NUDT2, NXN, OAF, OCEL1, OGFRL1, OLFM1, OLFML2B, OSMR, P2RX1, PACSIN3, PAFAH1B3, PAG1, PAK3, PAMR1, PAPSS1, PATL1, PAXBP1, PAXX, PCBD1, PCDH18, PCDH7, PCYT2, PDE7B, PDGFRA, PDLIM1, PDLIM5, PEX11A, PGRMC1, PHF19, PHLDB1, PHPT1, PIAS1, PIGV, PIGX, PIK3R1, PISD, PITPNC1, PKM, PKP2, PLA2G4C, PLAC9, PLAGL1, PLAT, PLAU, PLBD1, PLEKHA4, PLEKHA5, PLK2, PLPP1, PLPP3, PLS3, PNPT1, PNRC1, PPIA, PPIL1, PPP1R12B, PPP1R14A, PPP1R15A, PPP2CB, PRDM1, PRDX5, PRELP, PRKG1, PROCR, PROS1, PRPF39, PRR16, PSAP, PSMB5, PTGDS, PTGER2, PTGER3, PTGFR, PTK7, PTPRF, PTPRS, PURA, PXDC1, PXDN, PXYLP1, PYCARD, RAB11FIP1, RAB32, RAB34, RABAC1, RACK1, RAMP1, RAMP2, RAMP3, RANBP17, RAPGEF5, RARRES1, RARRES2, RASL11B, RASL12, RBM3, RBP1, RCAN2, RCSD1, REEP5, RERG, RGS3, RHOBTB3, RIC3, RIPOR3, RNF13, RNF150, RNF187, RNF20, RNH1, RSAD1, RSPO1, RSPO2, RSPO3, RTN4, RTN4R, RUNX1, RXRB, S100A13, S100A4, S100A6, SAMD11, SAMD12, SAMHD1, SAT2, SCG5, SCN7A, SEC22C, SELENOO, SEMA5A, SEPTIN7, SERBP1, SERF2, SERP1, SERP2, SERPINE2, SERPING1, SERPINH1, SERTAD3, SGCE, SH3BP5, SHISA3, SHTN1, SIAH1, SLC10A3, SLC12A8, SLC16A4, SLC22A3, SLC25A29, SLC25A4, SLC27A6, SLC2A3, SLC43A2, SLC44A1, SLIRP, SLIT3, SMAD3, SMAD7, SMARCA5, SMIM1, SMIM14, SMIM3, SNAI2, SNAP29, SNX7, SOCS3, SOD1, SORCS2, SORL1, SP5, SPARCL1, SPATA20, SPECC1, SPIC, SPINT1, SPON1, SPON2, SPRYD7, SQSTM1, SRGAP1, SRGN, SRPX, SSPN, STAT3, STEAP1, STK16, STOM, STT3A, STX10, STX8, STXBP6, SVIL, SYCE1L, SYNPO, SYNPO2, SYT11, TAB3, TAC3, TACC1, TAGLN, TAGLN2, TAP1, TARDBP, TBC1D10A, TBC1D15, TBP, TBX3, TCEA2, TCEAL2, TCF21, TFPI, TGFBI, THBD, THBS1, THOC3, TIMM29, TIMP1, TIMP3, TJP1, TM4SF1, TM7SF3, TMED10, TMEM106C, TMEM109, TMEM129, TMEM14C, TMEM150A, TMEM176A, TMEM178B, TMEM218, TMEM38A, TMEM54, TMEM64, TMOD1, TMSB10, TMSB4X, TMT1A, TNC, TNFAIP2, TNPO1, TNS3, TOM1L1, TOM1L2, TPM1, TPM2, TRA2B, TRAF7, TRAPPC1, TRAPPC6A, TRIO, TRMT1, TRMT11, TRMT112, TSC22D1, TSC22D3, TSHZ2, TSPAN11, TSPAN3, TSPAN33, TSPAN6, TSPYL4, TTC1, TULP4, TXNIP, TXNL4A, UBC, UBE2F, UBE2R2, UBL3, UFC1, UNC119, UQCC5, UROS, USF2, VCAM1, VCAN, VCL, VDAC2, VIM, VWA1, WARS1, WDR54, WDR73, WFDC1, WWP1, YES1, ZCCHC17, ZDHHC2, ZEB1, ZEB2, ZFP36, ZFP36L2, ZMPSTE24, ZNF219, ZNF33B, ZNF503, ZNF532, ZNF775, ZNF808
